Paper: PMC12644238
Source: Rummagene, which extracts columns of genes from supplementary tables. Genes are given as human symbols even where the study used another organism, and not in the table's order.

Column: 13760_2025_2897_MOESM1_ESM.xlsx-Table_S1-Unnamed_8
Genes (97): AACS AAK1 ANO2 APOE ASXL3 ATF6 BAG3 BIN3 BRIP1 BST1 CAB39L CACNA1B CAMK2D CCDC62 CHRNB1 CLCN3 CRLS1 CTSB CYP4Z1 CYRIB DENND2B DLG2 DNAH17 DSG3 DYRK1A ELOVL7 FAM171A2 FAM184A GAK GBA1 GBF1 GCH1 GPNMB GPR19 GPR65 GXYLT1 HEATR6 HIP1R IGSF9B INPP5F IP6K2 ITGA8 ITPKB KANSL1 KCNIP3 KCNS3 KLHL29 KLHL7 KPNA1 LCORL LINC02210-CRHR1 LRRK2 MAP4K4 MCCC1 MCTP2 MED12L MIPOL1 MUC19 MYLK2 NGEF NOD2 NR1D2 NSF NUCKS1 PARP9 PMVK PTPRD RAB29 RBMS3 RETREG3 RIT2 RNF141 RPS6KL1 SCARB2 SETD1A SH3GL2 SIPA1L2 SLC2A13 SLC39A8 SLCO1B3 SNCA SPPL2B SPTSSB STX1B SULT1C2 SYT17 TBC1D5 THSD4 TMC5 TMEM163 TMEM175 TRIM40 TRPM2 UBAP2 UBTF WNT3 ZDHHC2

Column: 13760_2025_2897_MOESM1_ESM.xlsx-Table_S2-Table_S2
Genes (165): AACS AAK1 ANO2 APOE AQP10 ARHGAP27 ASXL3 ATF6 BAG3 BIN3 BRIP1 BST1 C5orf24 CAB39L CACNA1B CADM1 CAMK2D CCDC62 CCN6 CD19 CD38 CDH13 CHRNB1 CLCN3 CRISPLD1 CRLS1 CTSB CYP4Z1 CYRIB DDRGK1 DENND2B DLG2 DNAH17 DNM1L DSG3 DYRK1A ELOVL7 FAM171A2 FAM184A FAM47E FAM47E-STBD1 FANCF FBRSL1 FCGR2A FGD4 GABRG2 GABRG3 GAK GALNT9 GBA1 GBF1 GCH1 GPNMB GPR19 GPR32 GPR65 GPRIN3 GUCY1A2 GXYLT1 HEATR6 HIP1R HLA-DQA1 HLA-DQB1 HLA-DRB1 IGSF9B IL1R2 INPP5F IP6K2 ITGA8 ITPKB KANSL1 KCNIP3 KCNS3 KLHL29 KLHL7 KPNA1 KRTCAP2 LACTB LAMTOR2 LCORL LINC02210-CRHR1 LRRK2 LZTS3 MAP4K4 MBNL2 MCCC1 MCTP2 MED12L MED13 METTL13 MIPOL1 MSR1 MUC19 MYLK2 NGEF NKAIN2 NOD2 NR1D2 NSF NTRK2 NUCKS1 NXPE2 OCA2 PAM PARD3 PARP9 PDGFB PI15 PMVK PRRG4 PTPRD QSER1 RAB25 RAB29 RABEP2 RBMS3 RERE RESF1 RETREG3 RIMS1 RIT2 RNF141 RORA RPL3 RPS6KL1 SCARB2 SEMA4A SETD1A SH3GL2 SIPA1L2 SLC25A44 SLC28A3 SLC2A13 SLC38A1 SLC39A8 SLC44A4 SLCO1B3 SMAD4 SNCA SNCAIP SNX13 SPPL2B SPTSSB SQOR STK39 STX1B SULT1C2 SYT10 SYT17 TBC1D5 THSD4 TMC5 TMEM163 TMEM175 TPM1 TRIM40 TRPM2 TXNDC15 UBAP2 UBTF VAMP4 WNT3 ZDHHC2 ZNF474 ZNF608

Column: 13760_2025_2897_MOESM1_ESM.xlsx-Table_S2-Genetic_variations_implicated_in_the_pathology_of_PD
Genes (104): AACS APOE ASXL3 BAG3 BIN3 BRIP1 BST1 CAB39L CACNA1B CADM1 CAMK2D CCDC62 CCN6 CRLS1 CTSB CYP4Z1 DDRGK1 DNAH17 DYRK1A FAM184A FBRSL1 FCGR2A GABRG2 GALNT9 GBA1 GBF1 GCH1 GPNMB GPR19 GPR32 GPR65 GPRIN3 GXYLT1 HEATR6 HIP1R HLA-DQA1 HLA-DRB1 IGSF9B IL1R2 INPP5F IP6K2 ITGA8 ITPKB KANSL1 KCNS3 KLHL29 KLHL7 KPNA1 KRTCAP2 LACTB LAMTOR2 LINC02210-CRHR1 LRRK2 LZTS3 MAP4K4 MBNL2 MCCC1 MED12L MED13 MUC19 MYLK2 NOD2 NR1D2 NUCKS1 NXPE2 PAM PDGFB PMVK PRRG4 PTPRD QSER1 RAB25 RAB29 RBMS3 RERE RESF1 RETREG3 RIMS1 RIT2 RNF141 RPL3 RPS6KL1 SCARB2 SEMA4A SETD1A SIPA1L2 SLC25A44 SLC2A13 SLC44A4 SNCA SNCAIP SQOR STK39 SULT1C2 SYT10 SYT17 TBC1D5 TMEM163 TMEM175 TPM1 TRPM2 UBTF ZNF474 ZNF608

Column: 13760_2025_2897_MOESM1_ESM.xlsx-Table_S2-Unnamed_2
Genes (87): AAK1 ANO2 APOE AQP10 ARHGAP27 ATF6 C5orf24 CCN6 CD19 CD38 CDH13 CHRNB1 CLCN3 CRISPLD1 CYRIB DENND2B DLG2 DNM1L DSG3 DYRK1A ELOVL7 FAM171A2 FAM47E FAM47E-STBD1 FANCF FGD4 GABRG3 GAK GBA1 GBF1 GCH1 GPRIN3 GUCY1A2 GXYLT1 HIP1R HLA-DQA1 HLA-DQB1 HLA-DRB1 KANSL1 KCNIP3 LCORL LINC02210-CRHR1 MCCC1 MCTP2 MED12L METTL13 MIPOL1 MSR1 MUC19 NGEF NKAIN2 NSF NTRK2 NUCKS1 OCA2 PARD3 PARP9 PI15 RAB29 RABEP2 RIT2 RNF141 RORA SCARB2 SETD1A SH3GL2 SLC28A3 SLC38A1 SLC39A8 SLCO1B3 SMAD4 SNCA SNX13 SPPL2B SPTSSB STX1B TBC1D5 THSD4 TMC5 TMEM163 TMEM175 TRIM40 TXNDC15 UBAP2 VAMP4 WNT3 ZDHHC2

Column: 13760_2025_2897_MOESM1_ESM.xlsx-Table_S2-Unnamed_4
Genes (9): AAK1 ATF6 DSG3 GABRG3 OCA2 PRRG4 QSER1 SNCA TMEM175

Column: 13760_2025_2897_MOESM1_ESM.xlsx-Table_S2-Unnamed_5
Genes (10): AACS APOE CRISPLD1 DENND2B GUCY1A2 NR1D2 NTRK2 PI15 SLC28A3 SLCO1B3

Column: 13760_2025_2897_MOESM1_ESM.xlsx-Table_S2-Unnamed_6
Genes (10): APOE FAM184A GPR32 MCTP2 PARD3 SNCAIP SNX13 SQOR SULT1C2 ZNF474

Column: 13760_2025_2897_MOESM1_ESM.xlsx-Table_S2-Unnamed_7
Genes (11): ANO2 AQP10 CADM1 GPR19 KLHL29 MCTP2 NXPE2 PTPRD SNCAIP THSD4 ZNF474

Column: 13760_2025_2897_MOESM1_ESM.xlsx-Table_S3-Unnamed_5
Genes (11): CADM1 DNM1L GBF1 KPNA1 MED13 NSF PDGFB PTPRD RORA SLC38A1 SMAD4
